Paper: PMC3461705
Source: Rummagene, which extracts columns of genes from supplementary tables. Genes are given as human symbols even where the study used another organism, and not in the table's order.

Column: bcj201235a.nxml--Genee
Caption: and between WM and MZL samples, as identified by mass spectrometry, are presented in **Table 2**  Most differentially expressed proteins between WM, CLL and MZL cellsPGM2ANXA6HNRNPKGSNLMNB1GDI1UBA3UBA5HNRNPLGLO1GLRX3DNAJC9RNH1EEF2MSNXRCC6PRDX6
Genes (17): GSN, HNRNPL, UBA3, GLO1, GDI1, MSN, UBA5, LMNB1, RNH1, PGM2, EEF2, ANXA6, DNAJC9, XRCC6, HNRNPK, GLRX3, PRDX6
